Source: Rummagene, which extracts columns of genes from supplementary tables. Genes are given as human symbols even where the study used another organism, and not in the table's order.

Genes (10): ARG1 BCL2 CD163 CD86 CXCL10 CXCL9 HDAC6 IL10 MRC1 NOS2
Column: 41698_2025_949_MOESM1_ESM.docx-1-Gene

Paper: PMC12098887
